Paper: PMC6927097
Source: Rummagene, which extracts columns of genes from supplementary tables. Genes are given as human symbols even where the study used another organism, and not in the table's order.

Column: pbz028.nxml--Upstream_Regulators
Caption: There were 13 upstream regulators identified by IPA (**Table 3**)  Upstream regulators on the expression of significant molecules and genesAGO2let-7RAD21CLN3TTNCTCFTNFSF12NFKB1PITX3RELAMYOD1MKNK1FOSNOTCH3
Genes (13): MYOD1, CTCF, RELA, MKNK1, PITX3, TTN, AGO2, CLN3, NFKB1, TNFSF12, RAD21, NOTCH3, FOS

Column: suppl_file_2_pbz028.xlsx-Additional_File_2_csv-Unnamed_17
Caption: Click here for additional data file
Genes (33): TUBA3D, SLC6A5, BCAM, CBARP, CLMB, ACAP3, PRKN, MRC1, PNPLA3, HIP1R, SFI1, ZNF775, TIGD3, CELSR1, CSMD1, PLEKHA4, ADAMTS17, PRKAG2, IGF1R, RIMBP2, KMT5C, ANO9, DOCK1, ANKRD33B, ANKRD13B, LOC728743, NCOR2, JAM3, KCNAB1, B3GAT1, LIPH, KRT27, FOXO6
